Gene lists read by software from the paper's tables and supplementary files (Rummagene). Names were converted to human gene symbols, whatever the organism studied; row order is not kept.

Genes (5): COL4A2 ERBB4 LGR4 NRG1 NRG3
Column: PATH-259-149-s004.xlsx-Table_S5-Ligand
Caption: STC subclusters and PTs are via EGFR‐receptor family ligands and receptors (supplementary material, Table **S6**)  Table S6. LR_interactions  Click here for additional data file

Genes (2349): AARS2 ABCA2 ABCA3 ABCA4 ABCA5 ABCA7 ABCB9 ABCC3 ABCC5 ABCG1 ABHD11 ABHD17C ABHD2 ABHD3 ABHD5 ABTB1 ACACA ACACB ACAP3 ACCS ACIN1 ACOT9 ACP3 ACP6 ACSL1 ACSL3 ACSL4 ACTN1 ACTR3C ADAM17 ADAM19 ADAM22 ADAM8 ADAMTS13 ADAMTS15 ADAMTS17 ADAMTS9 ADAMTSL1 ADAMTSL4 ADAT2 ADCY5 ADCY6 ADGRA3 ADGRB2 ADGRE2 ADGRE5 ADGRF1 ADGRF3 ADGRF5 ADGRG3 ADGRG6 ADGRL1 ADGRV1 ADM ADPGK ADPRH AEBP1 AFF2 AGO4 AGPAT2 AGRN AGTPBP1 AHCTF1 AHDC1 AHI1 AHNAK AIF1 AKAP1 AKAP12 AKAP17A AKAP6 AKAP8L AKAP9 AKIRIN2 ALDH1A2 ALDH1A3 ALDOA ALOX15B ALOX5 ALOX5AP ALPK1 ALPK2 ALPK3 ALS2CL AMIGO2 AMN1 AMPD2 AMPD3 AMY2B ANKAR ANKHD1 ANKLE2 ANKRD10 ANKRD11 ANKRD13A ANKRD18A ANKRD26 ANKRD37 ANKRD9 ANKZF1 ANO8 ANO9 ANTXR1 ANXA11 ANXA2 ANXA3 AOPEP AP1G2 AP1S3 APAF1 APBA1 APBB1IP APBB3 APC APH1B APMAP APOBEC3A APOBR APOL1 AQP6 AQP9 ARAP1 AREL1 ARGLU1 ARHGAP18 ARHGAP19 ARHGAP25 ARHGAP26 ARHGAP33 ARHGAP39 ARHGAP6 ARHGAP8 ARHGAP9 ARHGEF11 ARHGEF16 ARHGEF2 ARHGEF38 ARHGEF40 ARID3A ARID4A ARID4B ARK2C ARL10 ARL11 ARL6IP6 ARMC7 ARMC9 ARMCX2 ARMCX4 ARNT2 ARRB2 ARRDC4 ARSG ARSJ ASAP1 ASPH ASPNAT ASTN2 ASXL1 ASXL3 ATAD2B ATAD3B ATAT1 ATF6B ATG16L2 ATG2A ATG4B ATG7 ATOH8 ATP10D ATP11A ATP2B1 ATP2C2 ATP6AP2 ATP6V0A2 ATP6V0A4 ATP6V0B ATP6V0C ATP6V0D2 ATP6V1C2 ATP6V1G3 ATP8B4 ATP9A ATP9B ATRX ATXN7 ATXN7L2 AVIL AXL B2M B3GNT5 B4GALNT2 B4GALT5 BACE2 BAHCC1 BAIAP2L1 BAIAP3 BAMBI BANK1 BANP BARX2 BASP1 BAZ1A BAZ2B BBS1 BCAM BCAS4 BCL11A BCL2A1 BCL3 BCL6 BCO2 BDKRB2 BDP1 BEST1 BGN BHLHE41 BICRA BID BIN3 BLNK BLTP1 BMP1 BMP2 BMP6 BMP7 BMPR1A BNIP2 BOD1L1 BORCS8 BRD8 BRICD5 BRWD1 BRWD3 BSND BTAF1 BTBD19 BTG2 BTN2A1 C16orf54 C17orf107 C18orf32 C19orf38 C1QA C1QB C1QC C1QTNF6 C1RL C1orf116 C1orf159 C1orf162 C1orf226 C1orf54 C2CD2 C2CD3 C3AR1 C3orf52 C3orf62 C5AR1 C5AR2 C6orf132 C9orf72 CA8 CABIN1 CABLES2 CACNA1D CACNB2 CACNB3 CADM1 CAMK1D CAMKK1 CAND2 CAPN10 CAPN12 CAPN13 CAPN2 CAPN6 CAPS CARD16 CARMIL1 CARS1 CARS2 CASP4 CASR CASS4 CASZ1 CATSPERG CBARP CBFA2T3 CBLN3 CCBE1 CCDC134 CCDC14 CCDC142 CCDC157 CCDC17 CCDC171 CCDC191 CCDC30 CCDC34 CCDC40 CCDC57 CCDC8 CCDC9 CCDC9B CCHCR1 CCL28 CCN1 CCN2 CCNDBP1 CCNH CCNL1 CCNL2 CCPG1 CCSER1 CD14 CD163L1 CD22 CD24 CD276 CD300A CD300LB CD302 CD37 CD46 CD53 CD55 CD81 CD82 CD9 CD93 CDA CDC42BPG CDC42EP1 CDC42SE1 CDC50B CDCP1 CDH1 CDH3 CDK11B CDK5RAP3 CDKN2D CDS1 CEACAM4 CEBPB CEBPD CECR2 CELSR2 CENATAC CENPT CEP112 CEP152 CEP164 CEP170 CEP72 CEP85 CEP95 CERCAM CERS5 CFAP119 CFAP221 CFAP251 CFAP263 CFAP43 CFAP44 CFAP70 CFD CFH CFP CGN CHD1 CHD2 CHD4 CHD6 CHD7 CHD8 CHD9NB CHFR CHKA CHRNE CHST14 CHST15 CHST2 CHSY1 CHTF18 CHTOP CIMAP1B CIT CITED4 CKAP4 CKMT2 CLASRP CLCF1 CLCNKA CLCNKB CLDN1 CLDN16 CLDN19 CLDN3 CLDN4 CLDN7 CLDN8 CLEC12A CLEC7A CLIP1 CLIP2 CLIP3 CLK2 CLK3 CLK4 CLN8 CLNK CLSTN2 CLTCL1 CMPK2 CMTM6 CNKSR1 CNN2 CNOT12 CNOT3 CNPY3 CNTNAP1 CNTNAP3 CNTROB COBLL1 COL12A1 COL18A1 COL23A1 COL26A1 COL27A1 COL4A1 COL4A2 COL4A3 COL4A4 COL4A5 COL6A1 COL6A2 COL7A1 COL8A1 COL9A2 COLGALT1 COP1 COQ2 CORO2B CORO7 COX19 CPAMD8 CPAP CPD CPE CPLANE1 CPNE1 CPNE5 CPSF7 CPVL CPXM2 CR1 CRACR2B CREB5 CREBBP CREBZF CREM CRIM1 CRISPLD2 CROCC CRYBG3 CSAD CSF1R CSF2RA CSF2RB CSF3R CSGALNACT2 CSNK1D CSPG4 CSRNP1 CTBP2 CTC1 CTSS CX3CL1 CXCL12 CXCL16 CXCL8 CXCR1 CXCR2 CXCR4 CYB5R4 CYBB CYBC1 CYP1B1 CYP3A5 CYRIA CYRIB CYTH2 DAAM1 DAAM2 DAPK1 DAPK2 DAPP1 DBF4B DBN1 DBNL DCAF8 DCDC1 DCDC2 DCLK1 DCLK2 DCLRE1C DCPS DDIT4L DDR1 DDX11 DDX17 DDX27 DDX31 DDX39B DDX5 DDX60L DEFB1 DEGS2 DENND2A DENND2B DENND3 DENND5A DENND6B DEPDC5 DGAT2 DGCR2 DGKD DGKI DGLUCY DHPS DHRS13 DHRS7 DHX15 DHX16 DHX34 DIABLO DICER1 DIDO1 DIP2B DIPK2A DIS3L2 DLG5 DLL1 DMAP1 DMD DMKN DMRT2 DMTF1 DNAAF1 DNAAF9 DNAH1 DNAH5 DNAH6 DNAH7 DNAI7 DNASE1 DNASE2 DNHD1 DNM1 DNMT3A DNMT3B DOCK1 DOCK11 DOCK2 DOCK3 DOCK4 DOCK5 DOCK8 DOK1 DOK3 DOT1L DPEP2 DPH6 DPH7 DPY19L2 DPY19L3 DPYD DRC11 DSC2 DSCAML1 DSG2 DSP DST DTNA DTNB DTX2 DTX3 DUSP1 DUSP6 DUSP8 DXO DYNC2I1 DYRK1A DYSF DZANK1 DZIP1L E4F1 EBF4 EBLN2 EDA2R EDIL3 EDN1 EEPD1 EFCAB12 EFCAB13 EFHC1 EFNA5 EGF EGFR EGLN2 EGR1 EGR3 EHF EHMT1 EIF2AK3 EIF4A3 EIF4G3 ELF1 ELF2 ELF3 ELF4 ELL ELMO1 ELOVL7 EME2 EML6 EMP1 ENGASE ENTPD1 ENTREP1 EP400 EPB41L2 EPB41L4B EPCIP EPHA2 EPHB3 EPHB6 EPN2 EPOR EPS8L1 ERBB4 ERC1 ERC2 ERCC5 ERCC6 ERICH1 ERMP1 ERO1A ERP27 ERV3-1 ERVK3-1 ESRP1 ETS2 EVC EVC2 EVI2B EVPL EXD2 EXD3 EXOSC7 EXT1 EXTL3 EZH1 FAAH FAAH2 FADS1 FADS3 FAIM FAM110B FAM120B FAM131A FAM135B FAM13C FAM171A1 FAM174B FAM184A FAM193A FAM193B FAM229A FAM234B FAM53C FAM76B FAM81A FANCD2 FANCG FAR1 FAR2 FBLIM1 FBN3 FBXL19 FBXL2 FBXO2 FBXO33 FBXO38 FBXO42 FCER1G FCGBP FCGR2A FCHSD2 FCN1 FES FGD2 FGD3 FGF13 FGF2 FGF9 FGFR2 FGFR3 FGL2 FGR FHDC1 FHIP1B FHL3 FHOD3 FIBIN FILIP1L FLCN FLNB FMN1 FMNL1 FMNL2 FNDC3B FOS FOSL2 FOXI1 FOXI2 FOXJ1 FOXP1 FOXQ1 FPR1 FRAS1 FRAT1 FRAT2 FREM1 FRMD4A FRY FSTL3 FUS FXYD2 FYB2 FZD6 FZD7 FZR1 G0S2 GAB2 GABBR1 GABPB2 GADD45G GALNS GALNT16 GALNT17 GALNT3 GANC GARNL3 GAS6 GAS7 GBP2 GCA GCGR GEM GET4 GFRA1 GGA1 GGA3 GGT7 GGTA1 GIGYF1 GIT2 GLIPR2 GLIS3 GLT1D1 GLUL GMFG GMIP GNAZ GNB4 GNG5 GOLGA8B GON4L GP2 GPATCH2L GPC1 GPCPD1 GPD2 GPNMB GPR107 GPR141 GPRC5A GPRC5B GPRIN2 GPSM1 GPSM2 GPSM3 GRAMD1A GRAMD4 GRB14 GRHL2 GRIK5 GRIP1 GRIP2 GRIPAP1 GSAP GSE1 GTF2IRD1 GTF2IRD2 GTF2IRD2B GTPBP1 GTPBP2 GUCA1B GZF1 H2BC18 H3-3A H3-3B HAGHL HAL HAVCR1 HBEGF HCK HCLS1 HCN3 HDAC5 HDAC7 HDAC8 HDAC9 HECTD2 HECTD4 HELZ2 HEMK1 HERC2 HES4 HEXD HGSNAT HHAT HIF1A HIP1 HIVEP1 HK2 HK3 HLA-A HLA-B HLA-C HLA-DMB HLA-E HLX HMCN1 HMGB2 HNRNPA2B1 HNRNPA3 HNRNPH1 HNRNPH3 HOXB3 HOXB4 HOXB5 HOXB6 HOXB9 HOXC9 HOXD10 HOXD9 HRH2 HS6ST3 HSF4 HSH2D HSPB7 HUNK HVCN1 HYDIN ICA1 ICAM1 ICAM3 IDUA IER2 IER3 IFI30 IFI6 IFIT2 IFIT3 IFITM2 IFITM3 IFNAR2 IFNGR1 IFNGR2 IFRD1 IFT122 IFT140 IFT172 IFT80 IFT81 IGFBP2 IGFBP3 IGHMBP2 IGSF6 IGSF8 IKBIP IL15 IL17RA IL18 IL18BP IL18R1 IL18RAP IL1R2 IL1RAP ILDR1 IMPDH1 INAFM2 ING5 INO80E INPP5B INPP5E INSYN1 INTS11 INTS3 IQGAP1 IRAG1 IRAK3 IRF1 IRF3 IRF7 IRF8 IRF9 IRS1 IRS2 IRX1 IRX2 IRX3 ISG15 ISYNA1 ITFG2 ITGA2 ITGA3 ITGAM ITGAV ITGAX ITGB3 ITGB4 ITGB8 ITIH5 ITPR1 ITPR2 ITPR3 ITPRIP ITPRIPL2 IVNS1ABP JADE3 JAG1 JAK2 JAML JARID2 JDP2 JMJD1C JMJD6 JMJD7-PLA2G4B JOSD1 JPH2 JRKL JUNB KANK2 KANSL1 KAT2A KATNBL1 KATNIP KAZN KBTBD2 KCNC4 KCNE1 KCNIP2 KCNIP3 KCNJ1 KCNJ10 KCNJ2 KCNJ5 KCNK1 KCNMA1 KCNQ1 KCNS3 KCP KCTD1 KCTD12 KCTD13 KCTD16 KDM3A KDM4B KDM4C KDM5A KDM5B KDM6B KDM7A KHDC4 KHNYN KIAA0040 KIAA0232 KIAA0513 KIAA0753 KIAA0825 KIAA1217 KIAA1328 KIAA1614 KIDINS220 KIF12 KIF13A KIF23 KIF26B KIF27 KIF3A KIFC2 KIFC3 KIRREL1 KIT KITLG KLC1 KLC3 KLF2 KLF5 KLF6 KLHL14 KLHL2 KLHL29 KLHL3 KLK1 KLKB1 KLLN KMT2B KMT2C KMT2D KNDC1 KNG1 KNTC1 KRABD3 KRT7 KRT80 KRTCAP3 KSR1 L3MBTL1 LAMA2 LAMA3 LAMA4 LAMA5 LAMB1 LAMC2 LAPTM5 LAT2 LBR LCAT LCN12 LCP1 LCP2 LENG8 LHFPL2 LILRA2 LILRA5 LILRB3 LIMK2 LIPH LITAF LMBR1L LMNB1 LMNTD2 LMO7 LMTK1 LMTK3 LNPEP LNX1 LOC102724428 LOC122539214 LOC128125822 LOC400499 LONRF1 LONRF2 LOXL1 LOXL2 LOXL4 LPAR2 LPCAT1 LPCAT2 LPIN3 LPL LRCH4 LRFN1 LRFN4 LRP1 LRRC24 LRRC25 LRRC49 LRRC56 LRRFIP1 LRRFIP2 LRRK1 LRRK2 LRRN2 LRRN4 LRSAM1 LSP1 LST1 LTB4R LTBP2 LTBP3 LTF LUC7L LUC7L2 LUC7L3 LURAP1 LYN LYSMD4 LYST LYZ MACC1 MACROD2 MACROH2A1 MAFB MAFF MAFK MAGI1 MAL MAL2 MAMDC2 MAMDC4 MAML3 MAMLD1 MAN2A2 MAN2C1 MANBA MANSC1 MAP2 MAP2K6 MAP3K1 MAP3K14 MAP3K20 MAP3K3 MAP3K7CL MAP3K8 MAP4K3 MAP4K4 MAP7D1 MAPK13 MAPK15 MAPK4 MAPK8IP3 MAPKBP1 MAPRE3 MARCHF1 MARCKS MARCKSL1 MARK2 MARK3 MARVELD1 MARVELD2 MATCAP1 MATR3 MBD5 MBD6 MBOAT1 MBOAT7 MCAM MCL1 MCOLN1 MCOLN3 MCTP1 MCTP2 MDK MDM4 MDN1 ME3 MEAK7 MECOM MED12 MED13L MED17 MED26 MED28 MEF2C MEFV MEGF6 MEGF8 MEGF9 MELTF MERTK METRNL METTL22 METTL25B METTL6 MEX3A MFSD11 MGRN1 MIB2 MICAL3 MIDEAS MIEF2 MINDY1 MIPOL1 MKNK1 MLH3 MLPH MMP14 MMP25 MMP7 MNDA MNMIP1 MOB3C MOCOS MOK MON2 MPEG1 MPP2 MPP3 MPPE1 MPPED2 MPZ MPZL1 MPZL3 MR1 MRAS MRC1 MRC2 MREG MRNIP MROH1 MROH6 MRPL38 MRPL46 MRPS25 MRPS6 MRTFA MS4A1 MS4A4A MS4A6A MS4A7 MSANTD2 MSH5 MSL1 MSL3 MSR1 MTA1 MTARC1 MTCL1 MTCL2 MTG1 MTHFD1L MTMR3 MTR MUC1 MUC20 MUS81 MX1 MX2 MXD1 MXD3 MXRA5 MYADM MYC MYEF2 MYH14 MYH3 MYO10 MYO19 MYO1B MYO1C MYO1D MYO1E MYO1F MYO3B MYO5A MYO5C MYO9A MYO9B MYOF MYOM1 MYRF MZF1 N4BP2L2 N4BP3 NAA16 NAA25 NAALADL2 NABP1 NACAD NADK NADSYN1 NAGK NAMPT NAPB NARF NASP NAT14 NAV2 NBEA NBEAL2 NBPF11 NBPF12 NBPF14 NCF2 NCF4 NCKAP5L NCOR2 NDE1 NDEL1 NDN NDOR1 NDUFA11 NDUFA13 NEB NECAB1 NECTIN2 NEIL1 NEK1 NEK3 NEK8 NELL1 NEMF NEURL3 NFAM1 NFAT5 NFATC4 NFE2 NFE2L2 NFIL3 NFKB1 NFKB2 NFKBIA NFKBID NFKBIE NFKBIZ NFXL1 NFYA NHS NHSL2 NIBAN1 NIBAN2 NIN NIPAL3 NIPBL NLGN2 NLRP12 NLRP6 NOD2 NOS1AP NOTCH1 NOTCH2 NOTCH3 NOXA1 NPAS2 NPHP1 NPHP4 NPNT NPR1 NPTXR NR3C2 NR4A2 NR4A3 NR6A1 NRBP2 NRCAM NRDC NRDE2 NSD2 NSMAF NSUN6 NSUN7 NT5DC3 NTN1 NTRK2 NTRK3 NUAK1 NUAK2 NUMBL NUP153 NUP160 NUP214 NUP85 NUP88 NUP98 NXF1 NXN NYNRIN OAS3 OBSCN OBSL1 OCLN OGFR OGFRL1 OGT OLR1 OPHN1 ORAI2 OSBPL2 OSBPL3 OSCAR OSM OTUD4 OXR1 P2RX1 P2RY13 P3H2 P4HTM PABPC1L PABPN1 PACRG PACRGL PADI2 PAK3 PAM16 PAN2 PAN3 PAPLN PAPPA2 PAQR8 PARD3B PARP14 PAX2 PAX8 PAXBP1 PBX2 PCDH9 PCDHB5 PCDHGA10 PCDHGA5 PCDHGA6 PCDHGA7 PCDHGA9 PCDHGB6 PCGF3 PCNX1 PCNX4 PDCD11 PDE1A PDE1C PDE4A PDE4B PDE5A PDE7B PDE9A PDGFA PDK1 PDLIM7 PEAK3 PEG3 PELI1 PER1 PERP PFKFB3 PFKFB4 PFKP PGAP4 PGD PGGHG PGS1 PHACTR1 PHC1 PHC2 PHF1 PHF12 PHF2 PHF20 PHF20L1 PHF21A PHIP PHKA2 PHLDB1 PHLPP1 PHOSPHO1 PHTF1 PHYKPL PIDD1 PIGA PIGG PIGL PIGQ PILRA PILRB PIP4P2 PISD PITPNM3 PIWIL4 PKD1 PKHD1 PKN2 PLA2G4C PLA2G4F PLA2G6 PLA2R1 PLAG1 PLAGL1 PLAU PLAUR PLBD1 PLCB4 PLCD3 PLCG2 PLD4 PLEC PLEK PLEK2 PLEKHA4 PLEKHG3 PLEKHG5 PLEKHG6 PLEKHH1 PLEKHH2 PLEKHO2 PLIN4 PLIN5 PLK3 PLLP PLOD2 PLP2 PLPPR2 PLSCR1 PLXNA1 PLXNA2 PLXNA3 PLXNB1 PLXNC1 PMEPA1 PML PNISR PNKP PNN PNPLA2 PNPLA7 PODXL2 POFUT2 POGLUT2 POGZ POLD1 POLH POLM POMT2 POU2AF3 POU6F1 PPCDC PPFIBP1 PPL PPP1R12A PPP1R12B PPP1R13L PPP1R15A PPP1R18 PPP1R9A PPP1R9B PPP2R3B PPP2R5A PPP4R1 PPT1 PRAM1 PRDM11 PRDM16 PRDM2 PRDM8 PRELID2 PREX1 PRKAR2B PRKCB PRKCD PRKD1 PRKD2 PRKDC PRKG1 PRKX PRMT2IP PROCA1 PROM1 PROM2 PROSER2 PROSER3 PRPF3 PRPF39 PRPF40B PRPS2 PRSS16 PSD3 PSEN1 PSPC1 PSTPIP2 PTAFR PTBP2 PTGER3 PTGES PTGFRN PTGS1 PTGS2 PTK7 PTP4A3 PTPRE PTPRF PTPRJ PTPRO PTPRU PVR PWWP2B PWWP3A PXDN PXK PYCARD PYGL QPCT QPCTL QRICH2 QSOX1 QTGAL RAB11FIP1 RAB31 RAB3D RAB6B RABL2A RACGAP1 RAD52 RAI1 RAI2 RALGAPA1 RALGAPB RALGPS1 RALGPS2 RAP1GAP RAP1GAP2 RAP2C RAPGEF2 RAPGEFL1 RASGEF1A RASGEF1B RASL11B RASSF2 RASSF3 RASSF4 RBM12B RBM19 RBM25 RBM33 RBM39 RBM4 RBM4B RBM5 RBM6 RBPMS RCAN2 RCE1 RCN1 RCN2 RCN3 RCOR1 RDH13 RECQL5 RELB RELL1 RELN RELT RFX2 RGL2 RGL3 RGS16 RGS18 RGS19 RGS2 RGS6 RHBDF1 RHBDF2 RHBG RHCG RHEX RHOBTB3 RHOG RHPN1 RIC1 RIC3 RIGI RILPL1 RILPL2 RIMBP2 RIMKLB RIN3 RIPK2 RIPOR2 RIPOR3 RNASE6 RNASET2 RNF122 RNF144B RNF145 RNF149 RNF207 RNF212 RNF217 RNF227 RNF24 RNPC3 ROCK1 RP1 RP2 RPAIN RPGR RPS17 RPS6KA5 RRAD RRP12 RSAD2 RSBN1L RSKR RSRC2 RSRP1 RTL5 RTN2 RTN3 RTN4 RUBCN RUFY3 RYK S100A11 S100A13 S100A14 S100A2 S100A6 S100A8 S100A9 SAFB SAMD12 SAMD4A SAMD9L SAMSN1 SAP30 SAPCD2 SAT1 SBNO2 SCAF11 SCAI SCAMP4 SCARF1 SCARF2 SCGN SCIMP SCIN SCLT1 SCML1 SCN1B SCN2A SCNN1A SCNN1D SCRIB SCRN1 SCUBE3 SDC2 SDC3 SDCBP SDCBP2 SEC14L1 SEC31B SEC61A2 SECTM1 SELL SEMA3C SEMA3F SEMA4A SEMA4B SEMA4D SEMA6D SEPTIN8 SERINC3 SERPINB1 SERPINB8 SERPING1 SETD1B SETD4 SETD5 SETDB1 SETX SFRP1 SFSWAP SGIP1 SGMS1 SGPP2 SGSH SGSM1 SGSM2 SH2B2 SH2D3A SH3BP4 SH3GLB2 SH3RF3 SHB SHCBP1 SHPRH SHROOM1 SHROOM2 SHROOM3 SIAH1 SIGLEC1 SIGLEC10 SIGLEC14 SIGLEC9 SIM1 SIM2 SIN3B SIPA1L2 SIRPB1 SIRPB2 SIRT7 SLA SLC11A1 SLC11A2 SLC12A1 SLC12A4 SLC12A8 SLC15A2 SLC15A3 SLC15A4 SLC16A3 SLC16A5 SLC16A7 SLC18B1 SLC19A1 SLC19A3 SLC20A2 SLC22A15 SLC22A3 SLC23A2 SLC25A12 SLC25A27 SLC25A29 SLC26A7 SLC29A1 SLC29A2 SLC34A2 SLC35E3 SLC36A4 SLC37A1 SLC37A2 SLC37A3 SLC44A2 SLC45A4 SLC49A3 SLC49A4 SLC4A1 SLC4A11 SLC4A3 SLC4A9 SLC5A3 SLC60A1 SLC60A2 SLC66A1 SLC6A16 SLC6A6 SLC71A2 SLC75A1 SLC7A1 SLC8A1 SLC8B1 SLC9A1 SLC9A7 SLC9A8 SLC9A9 SLCO3A1 SLCO4A1 SLITRK4 SMAGP SMAP2 SMARCD3 SMCHD1 SMG1 SMIM5 SMIM8 SMURF1 SNAP25 SNAPC4 SNN SNRK SNRNP35 SNRNP70 SNTB1 SOAT1 SOCS3 SORL1 SOX4 SOX9 SP110 SPACA6 SPATA6 SPATA6L SPDYA SPEN SPG11 SPG7 SPI1 SPICE1 SPIDR SPIN3 SPINT1 SPINT2 SPIRE2 SPON1 SPPL2B SPTBN2 SPTLC2 SRCAP SREBF2 SREK1 SRGAP2 SRGAP2B SRGAP2C SRGAP3 SRGN SRPK2 SRRM2 SRSF4 SRSF5 SSBP2 SSH2 SSH3 SSPN ST14 ST3GAL3 ST3GAL4 ST3GAL6 ST6GALNAC3 ST7L STAB1 STAC STAC2 STAG1 STAP1 STAT1 STAT2 STAT6 STK11IP STK17B STK36 STOX2 STRADA STUM STX10 STX11 STX4 STX6 STXBP5 SULT1B1 SULT1C4 SUN1 SUPT20H SUSD1 SUSD4 SVIL SYK SYMPK SYNE2 SYNGR1 SYNGR2 SYT13 SYT17 SYT7 SYTL4 SZT2 TACC3 TACSTD2 TAF1 TAF1A TAF1C TAF1D TAFA2 TAFAZZIN TAGLN2 TAMM41 TANC1 TANC2 TANGO2 TANK TAP1 TAPBP TBC1D12 TBC1D14 TBC1D2 TBC1D24 TBC1D4 TBC1D9 TBXAS1 TCERG1 TCF3 TCIRG1 TCTN2 TEC TEKTIP1 TENM1 TENM4 TENT4A TEPSIN TES TET2 TET3 TFAP2A TFEB TFRC TGFBI TGIF1 THADA THBD THBS3 THEMIS2 THOC1 THOP1 THSD4 THSD7A TIA1 TIAM2 TIMD4 TIMP1 TIMP2 TINAGL1 TJP2 TLCD2 TLE1 TLE3 TLE4 TLK2 TLR1 TLR2 TLR4 TLR5 TLR6 TLR8 TM2D3 TM6SF1 TMC4 TMCC1 TMCC3 TMCO4 TMCO6 TMEM101 TMEM116 TMEM120B TMEM123 TMEM131 TMEM132A TMEM154 TMEM161B TMEM164 TMEM171 TMEM175 TMEM178B TMEM185A TMEM185B TMEM213 TMEM234 TMEM237 TMEM255A TMEM260 TMEM38A TMEM39A TMEM43 TMEM45B TMEM51 TMEM61 TMEM65 TMEM67 TMEM71 TMEM72 TMEM80 TMEM87A TMEM8B TMEM91 TMPRSS2 TMTC2 TMUB2 TMX3 TNC TNFAIP2 TNFAIP3 TNFRSF10B TNFRSF12A TNFRSF1B TNFSF13B TOB1 TOP3B TOP6BL TOR1B TOR4A TOX3 TP53BP1 TP53I11 TP53INP2 TPCN2 TPK1 TPM1 TPM2 TPM4 TPR TPST1 TRA2A TRAF2 TRAF3IP3 TRAFD1 TRANK1 TRAPPC14 TREM1 TRIB1 TRIB3 TRIM22 TRIM25 TRIM45 TRIO TRIOBP TRIP10 TRMT1 TRMT10B TRMT13 TRMT44 TRMT9B TRMU TRPM4 TRPM6 TRRAP TSC2 TSC22D2 TSEN2 TSGA10 TSHZ3 TSNARE1 TSPAN15 TSPOAP1 TTC14 TTC17 TTC21A TTC39A TTC7A TTC9 TTF1 TTLL3 TTLL4 TTLL7 TUBB6 TUBGCP6 TUSC3 TUT4 TUT7 TVP23C TXNIP TYK2 TYMP TYROBP TYW1 U2SURP UACA UAP1 UBAP1L UBE2L6 UBE2QL1 UBE2V1 UBR2 UBR5 UBXN11 UCHL1 UGCG UGT8 UIMC1 ULK1 UMOD UNC13D UNC5D UNC93B1 UNKL USP11 USP15 USP24 USP3 USP4 USP43 USP48 USP49 USP53 USP54 UST UTP6 UVSSA UXS1 VANGL2 VASP VAT1L VAV1 VCAM1 VCAN VEGFA VEGFC VIM VLDLR VMAC VMP1 VNN2 VPS13B VPS13C VPS13D VPS37B VPS8 VSIG10 VSIR VWA5B1 VWCE WAS WBP1 WDFY2 WDFY4 WDR19 WDR27 WDR4 WDR70 WDR73 WDR90 WDR91 WFDC2 WFIKKN1 WHRN WNK2 WNK3 WNK4 WNT5A WRAP73 WRN WSB1 WSCD1 WTIP WWP2 XKR8 XNDC1N XPO6 YTHDC1 ZBED5 ZBP1 ZBTB16 ZBTB34 ZBTB47 ZBTB48 ZBTB49 ZC3HAV1L ZCCHC2 ZCCHC7 ZCCHC8 ZDHHC1 ZDHHC14 ZDHHC17 ZDHHC18 ZDHHC23 ZDHHC3 ZDHHC7 ZFC3H1 ZFHX2 ZFHX3 ZFP28 ZFP36 ZFP36L1 ZFYVE16 ZGRF1 ZKSCAN7 ZMAT1 ZMIZ1 ZMIZ2 ZMYM2 ZMYND15 ZNF10 ZNF100 ZNF107 ZNF132 ZNF133 ZNF135 ZNF141 ZNF154 ZNF160 ZNF169 ZNF185 ZNF195 ZNF200 ZNF202 ZNF211 ZNF221 ZNF229 ZNF230 ZNF235 ZNF248 ZNF250 ZNF251 ZNF254 ZNF267 ZNF274 ZNF292 ZNF300 ZNF316 ZNF320 ZNF333 ZNF334 ZNF337 ZNF341 ZNF345 ZNF347 ZNF354B ZNF397 ZNF407 ZNF418 ZNF431 ZNF433 ZNF439 ZNF445 ZNF449 ZNF460 ZNF467 ZNF471 ZNF493 ZNF512 ZNF514 ZNF532 ZNF540 ZNF550 ZNF552 ZNF559 ZNF564 ZNF577 ZNF586 ZNF587 ZNF594 ZNF605 ZNF606 ZNF610 ZNF646 ZNF655 ZNF660 ZNF662 ZNF667 ZNF668 ZNF677 ZNF692 ZNF7 ZNF710 ZNF738 ZNF746 ZNF774 ZNF780B ZNF785 ZNF789 ZNF793 ZNF799 ZNF814 ZNF83 ZNF84 ZNF841 ZNF846 ZNF853 ZNF862 ZNF888 ZNF891 ZNF892 ZNFX1 ZRANB2 ZSCAN20 ZSCAN29 ZSWIM4 ZSWIM6 ZXDC ZYX
Column: PATH-259-149-s005.xlsx-Table_S3-Unnamed_0
Caption: glycolysis, such as hexokinase and phosphofructokinase (PFK), are upregulated (Figure 4A, supplementary material, Table **S3**)  Table S3. deseq2_upregulated_Scattered_vs_Proximal  Click here for additional data file

Paper: PMC10107692 (part 1 of 2)
